Paper: PMC5294206
Source: Rummagene, which extracts columns of genes from supplementary tables. Genes are given as human symbols even where the study used another organism, and not in the table's order.

Column: 10.1074_M116.064428_mcp.M116.064428-2.xlsx-Sheet1-Gene_names
Caption: Supplemental Data
Genes (940): AAK1, AATF, ABCD3, ABCE1, ABCF1, ABCF2, ABLIM1, ABLIM3, ACAP2, ACOT7, ACOT9, ACP1, ACTB, ACTG1, ACTN1, ACTN4, ACTR10, ACTR2, ACTR3, ADAR, ADD1, ADD3, AFAP1L1, AFDN, AHNAK, ALDOA, ALYREF, ANO2, ANPEP, ANXA1, AP2A1, AP2A2, AP2M1, AP2S1, APOC3, APRT, ARCN1, ARF4, ARGLU1, ARHGEF11, ARHGEF17, ARHGEF2, ARID4B, ARMCX1, ARPC1A, ARPC1B, ARPC2, ARPC3, ARPC5, ARPC5L, ARRB1, ASCC2, ASCC3, ASF1A, ASPH, ATP2A2, ATP5F1A, ATP5F1B, ATP5F1C, ATP5MG, ATP5PB, ATP5PD, ATP5PF, ATP5PO, ATP6V0A1, ATP6V0D1, ATP6V1A, ATP6V1B2, ATP6V1E1, ATP6V1G1, ATXN2L, AURKAIP1, BANF1, BASP1, BAX, BCAR1, BCAR3, BCLAF1, BMP1, BMP2K, BMX, BRIX1, BSG, BST2, BTF3, BUB3, C1QBP, CACNA2D1, CALCRL, CALD1, CALR, CALU, CAMK2D, CAMK2G, CANX, CAPN1, CAPN2, CAPRIN1, CAPZA1, CAPZA2, CAPZB, CARD10, CAV1, CAVIN1, CAVIN2, CBX3, CCDC124, CCN1, CCN2, CCT2, CCT3, CCT4, CCT5, CCT6A, CCT7, CCT8, CD44, CD59, CD9, CDC42, CDC42BPB, CDC5L, CDH13, CDH5, CDK17, CDK5RAP2, CEBPZ, CENPV, CEP170, CEP290, CETN2, CFL1, CFL2, CGNL1, CHCHD3, CIRBP, CKAP4, CLASP1, CLASP2, CLIC1, CLINT1, CLTA, CLTB, CLTC, CMAS, CNBP, CNN3, CNOT12, CNP, COL18A1, COL5A1, COPA, COPB1, COPE, COPG1, CORO1B, CORO1C, CORO2B, COX4I1, COXFA4, CRIP2, CRTAP, CSDE1, CSNK1G1, CSRP1, CSRP2, CST4, CTNNA1, CTNNB1, CTNND1, CTSB, CTTN, CYB5R3, DAB2, DAPK1, DAPK3, DBN1, DBNL, DCD, DDOST, DDX1, DDX17, DDX18, DDX21, DDX24, DDX27, DDX3X, DDX3Y, DDX47, DDX5, DDX54, DECR1, DHX15, DHX29, DHX30, DHX36, DHX9, DIPK2A, DLST, DNAJA1, DNAJB4, DNAJB6, DNAJC10, DNAJC13, DOCK6, DOCK7, DPM1, DPYSL3, DSC1, DSG1, DSP, DST, DSTN, DTX3L, DYNC1H1, DYSF, EBNA1BP2, ECD, ECE1, ECI2, EDC4, EDF1, EEA1, EEF1B2, EEF1D, EEF1G, EEF2, EFHD2, EHD1, EHD2, EHD4, EIF2A, EIF2AK2, EIF2S1, EIF2S2, EIF3A, EIF3B, EIF3D, EIF3E, EIF3F, EIF3I, EIF3L, EIF4A3, EIF4B, EIF4E, EIF4G1, EIF4G2, EIF5, EIF5B, EIF6, ELAVL1, ELOB, ELOC, ELOVL1, EMD, ENO1, EPB41, EPN1, EPRS1, EPSTI1, ERCC3, ERH, ETF1, EVI5L, EWSR1, EXOC1, EXOSC6, FAM120A, FARSA, FARSB, FAU, FBL, FBN1, FBN2, FBXO30, FCHO2, FGD5, FHL2, FHOD1, FILIP1L, FKBP11, FKBP15, FKBP1A, FKBP3, FLII, FLNA, FLNB, FLOT1, FLOT2, FMNL3, FMR1, FN1, FNDC3B, FSCN1, FTSJ3, FUS, FXR1, FXR2, G3BP1, G3BP2, GAK, GANAB, GAPDH, GAS2L1, GDF15, GIGYF2, GIMAP1, GIMAP8, GIPC1, GLG1, GLIPR2, GLYR1, GNAI2, GNG12, GNL3, GOLIM4, GPX1, GRN, GRSF1, GRWD1, GSTP1, GTPBP1, GTPBP4, H1-0, H1-10, H1-2, H1-3, H1-5, H2AC21, H4C1, HADHA, HADHB, HCLS1, HDLBP, HELZ2, HERC5, HHIP, HIP1, HLA-A, HMBOX1, HMGA1, HMGA2, HMGB1, HMGN1, HNRNPA0, HNRNPA1, HNRNPA2B1, HNRNPA3, HNRNPAB, HNRNPD, HNRNPDL, HNRNPF, HNRNPH1, HNRNPH2, HNRNPH3, HNRNPK, HNRNPL, HNRNPM, HNRNPU, HNRNPUL1, HOMER3, HP1BP3, HSD17B12, HSD17B4, HSP90AA1, HSP90AB1, HSP90B1, HSPA5, HSPA6, HSPA8, HSPA9, HSPB1, HSPD1, HSPG2, HTRA1, HYOU1, ICAM2, IDH2, IFI16, IFIT1, IFIT5, IGF2BP1, IGF2BP2, IGF2BP3, IGF2R, ILF2, ILF3, ILK, IMMT, INPP5K, IQGAP1, ISG15, ITGB1, ITPR1, ITPR2, ITPR3, ITPRID2, JCAD, JCHAIN, JUP, KANK1, KANK3, KARS1, KATNAL2, KCTD12, KGD4, KHDRBS1, KIF21B, KIF2A, KIF5B, KPNA1, KPNB1, KPRP, KRT6B, LACTB, LAMB1, LAMP1, LAMTOR1, LAP3, LARP1, LASP1, LDHA, LDHB, LEMD2, LEPR, LGALS1, LGALS9, LIG3, LIMA1, LIMCH1, LIMS1, LMAN1, LMNA, LMNB1, LMNB2, LMO7, LOXHD1, LRCH3, LRPPRC, LRRC47, LRRC59, LRRFIP1, LRRFIP2, LSG1, LSM12, LTV1, LUC7L, LUC7L2, LUZP1, LYAR, MACF1, MAP4, MAP4K4, MAP7D1, MARCKSL1, MATR3, MDK, METAP2, MIB1, MICAL2, MMP14, MMRN1, MMRN2, MOGS, MOV10, MPRIP, MROH6, MRPL14, MRPL23, MRTO4, MSN, MT-CO2, MTCH2, MTDH, MVP, MX1, MX2, MYBBP1A, MYH10, MYH11, MYH14, MYH9, MYL6, MYL6B, MYL9, MYO18A, MYO1B, MYO1C, MYO1D, MYO1E, MYO5A, MYO5C, MYO6, MYO9B, MYRIP, NAA10, NAA50, NACA, NAP1L1, NAP1L4, NARS1, NAT10, NCKAP1, NCOA5, NDUFA10, NEDD9, NEMF, NES, NEXN, NMT1, NOC2L, NOC3L, NONO, NOP16, NOP2, NOP56, NOP58, NPM1, NPM3, NSUN2, NT5E, NUCLEOLIN, NUFIP2, NUMA1, NUMB, OAS2, OAS3, OASL, OCRL, OGDH, OSTC, P3H1, P4HA2, P4HB, PA2G4, PABPC4, PALM2AKAP2, PARP1, PARP4, PARP9, PAWR, PBXIP1, PCBP1, PCM1, PCMT1, PCMTD1, PCNA, PDAP1, PDCD11, PDE4DIP, PDHB, PDIA3, PDIA5, PDIA6, PDLIM1, PDLIM4, PDLIM7, PECAM1, PFKL, PFKM, PFKP, PFN1, PGAM5, PGD, PGK1, PHB1, PHB2, PHF6, PHLDB2, PICALM, PIK3C2A, PKM, PLEC, PLIN3, PLOD1, PLOD3, PLRG1, PNPT1, PPFIBP1, PPIA, PPIB, PPM1G, PPP1CA, PPP1CB, PPP1CC, PPP1R12A, PPP1R12C, PPP1R18, PPP1R9B, PPP2R1A, PPP2R2A, PRAM1, PRCP, PRDX1, PRDX2, PRDX6, PRH1, PRKCA, PRKCH, PRKCSH, PRKDC, PRKRA, PRPF19, PRPF31, PRPF38B, PRRC2C, PRSS23, PRSS3, PSIP1, PSMC6, PSMD11, PSMD4, PTBP1, PTDSS1, PTK2, PTMA, PTPN12, PTPN14, PUM3, PWP1, PXDN, PXN, QKI, RAB10, RAB11FIP1, RAB13, RAB1A, RAB27A, RAB7A, RAC2, RACK1, RAI14, RALA, RALB, RALGDS, RALY, RAN, RAP1B, RARS1, RASIP1, RBBP4, RBM14, RBM15, RBM28, RBM3, RBM34, RBM39, RCC2, RCN1, RCN2, RDX, RECQL, RELN, REPS1, RFTN1, RNF213, RNH1, RPA1, RPA3, RPF2, RPL10, RPL10A, RPL11, RPL12, RPL13, RPL13A, RPL14, RPL15, RPL17, RPL18, RPL18A, RPL19, RPL21, RPL22, RPL22L1, RPL23, RPL23A, RPL24, RPL26L1, RPL27, RPL27A, RPL28, RPL29, RPL3, RPL30, RPL31, RPL32, RPL34, RPL35, RPL35A, RPL36, RPL36A, RPL36AL, RPL37, RPL37A, RPL38, RPL4, RPL5, RPL6, RPL7, RPL7A, RPL8, RPL9, RPLP1, RPLP2, RPN1, RPN2, RPS10, RPS11, RPS12, RPS13, RPS14, RPS15, RPS15A, RPS16, RPS18, RPS19, RPS2, RPS20, RPS21, RPS23, RPS24, RPS25, RPS27, RPS27L, RPS28, RPS29, RPS3, RPS3A, RPS4X, RPS4Y1, RPS5, RPS6, RPS7, RPS8, RPS9, RRBP1, RRP12, RRP15, RRP1B, RRP8, RRS1, RSL1D1, RSU1, RTCB, RTN4, RTRAF, RUVBL1, RUVBL2, S100A10, S100A11, S100A16, S100A6, SAFB, SAMD9, SAMD9L, SAMHD1, SART1, SEC16A, SEC22B, SEC61A1, SEC61B, SERBP1, SERPINE1, SERPINH1, SET, SF3B2, SFI1, SFPQ, SFXN3, SH2D3C, SH3BGRL2, SH3BGRL3, SH3GL1, SHANK3, SHROOM2, SHROOM4, SIPA1, SLC25A1, SLC25A11, SLC25A3, SLC25A5, SLFN5, SMARCA5, SMCHD1, SMNDC1, SMTN, SMU1, SNAP23, SND1, SNRNP70, SNTB2, SNU13, SNX18, SNX9, SPATS2, SPATS2L, SPECC1L, SPIRE1, SPTAN1, SPTBN1, SPTBN2, SQOR, SQSTM1, SRGAP1, SRP14, SRP54, SRP68, SRP72, SRP9, SRPRA, SRRM2, SRSF1, SRSF11, SRSF5, SRSF6, SRSF7, SRSF9, SSH1, SSR3, SSR4, SSRP1, STAT1, STAU1, STIP1, STOM, STRAP, SUN2, SUPT16H, SURF4, SVIL, SYNCRIP, SYNE2, SYNJ1, SYNPO, TAF15, TAGLN2, TAOK2, TARDBP, TATDN2, TBC1D4, TBCA, TBL2, TCIRG1, TCOF1, TCP1, TFAM, TFPI, TGM2, THRAP3, TJP1, TJP2, TKT, TLN1, TMCO1, TMED10, TMED9, TMOD1, TMOD2, TMOD3, TMPO, TMSB10, TOLLIP, TOM1, TOM1L2, TOMM20, TOP1, TPM1, TPM2, TPM3, TPM4, TPP1, TRIM21, TRIM25, TRIM26, TRIM28, TRIM56, TRIOBP, TRIP4, TRIR, TRMT10C, TSLIG3A, TSLIG3B, TTN, TUBA1C, TUBAL3, TUBB, TUBB3, TUBB4B, TUBB6, TUBB8, TUFM, TWF1, TXNDC5, U2AF1, U2AF2, UACA, UBA52, UBAP2L, UBTF, UBXN1, UBXN4, UNC45A, UPF1, UQCRC2, USP10, USP7, UTRN, VAPA, VARS1, VAT1, VCP, VDAC1, VDAC2, VDAC3, VIM, VPS39, VRK3, VWF, WARS1, WDR1, XRCC1, XRCC5, XRCC6, XRN2, YBX1, YBX3, YES1, YTHDC2, YWHAB, YWHAE, YWHAG, YWHAQ, YWHAZ, ZC3H15, ZC3H7A, ZC3HAV1, ZNF148, ZNF185, ZNF622

Column: 10.1074_M116.064428_mcp.M116.064428-3.xlsx-Sheet1-Gene_names
Caption: Supplemental Data
Genes (987): AAK1, AATF, ABCD3, ABCE1, ABCF1, ABCF2, ABLIM1, ABLIM3, ACAP2, ACOT7, ACOT9, ACP1, ACTB, ACTG1, ACTN1, ACTN4, ACTR10, ACTR1A, ACTR2, ACTR3, ADAR, ADD1, ADD3, AFAP1L1, AFDN, AHNAK, ALDOA, ALYREF, ANO2, ANPEP, ANXA1, ANXA2, AP2A1, AP2A2, AP2B1, AP2M1, AP2S1, APOC3, APRT, ARCN1, ARF4, ARGLU1, ARHGEF11, ARHGEF17, ARHGEF2, ARID4B, ARMCX1, ARPC1A, ARPC1B, ARPC2, ARPC3, ARPC4, ARPC5, ARPC5L, ARRB1, ASCC2, ASCC3, ASF1A, ASPH, ATAD3A, ATP2A2, ATP5F1A, ATP5F1B, ATP5F1C, ATP5MG, ATP5PB, ATP5PD, ATP5PF, ATP5PO, ATP6V0A1, ATP6V0D1, ATP6V1A, ATP6V1B2, ATP6V1E1, ATP6V1G1, ATXN2L, AURKAIP1, BANF1, BASP1, BAX, BCAR1, BCAR3, BCLAF1, BMP1, BMP2K, BMX, BRIX1, BSG, BST2, BTF3, BUB3, C1QBP, CACNA2D1, CALCRL, CALD1, CALR, CALU, CAMK2D, CAMK2G, CAND1, CANX, CAPN1, CAPN2, CAPRIN1, CAPZA1, CAPZA2, CAPZB, CARD10, CAV1, CAVIN1, CAVIN2, CBX3, CCDC124, CCN1, CCN2, CCT2, CCT3, CCT4, CCT5, CCT6A, CCT7, CCT8, CD44, CD59, CD9, CDC42, CDC42BPB, CDC5L, CDH13, CDH5, CDK17, CDK5RAP2, CEBPZ, CENPV, CEP170, CEP290, CETN2, CFL1, CFL2, CGNL1, CHCHD3, CIRBP, CKAP4, CLASP1, CLASP2, CLIC1, CLINT1, CLTA, CLTB, CLTC, CMAS, CNBP, CNN3, CNOT12, CNP, COL18A1, COL5A1, COPA, COPB1, COPE, COPG1, CORO1B, CORO1C, CORO2B, COX4I1, COXFA4, CRIP2, CRTAP, CSDE1, CSNK1G1, CSRP1, CSRP2, CST4, CTNNA1, CTNNB1, CTNND1, CTSB, CTTN, CYB5R3, DAB2, DAPK1, DAPK3, DBN1, DBNL, DCD, DDOST, DDX1, DDX17, DDX18, DDX21, DDX24, DDX27, DDX3X, DDX3Y, DDX47, DDX5, DDX54, DECR1, DHX15, DHX29, DHX30, DHX36, DHX9, DIPK2A, DLST, DNAJA1, DNAJB4, DNAJB6, DNAJC10, DNAJC13, DOCK6, DOCK7, DPM1, DPYSL3, DSC1, DSG1, DSP, DST, DSTN, DTX3L, DYNC1H1, DYNLL1, DYSF, EBNA1BP2, ECD, ECE1, ECI2, EDC4, EDF1, EEA1, EEF1B2, EEF1D, EEF1G, EEF2, EFHD2, EHD1, EHD2, EHD4, EIF1AX, EIF2A, EIF2AK2, EIF2S1, EIF2S2, EIF2S3, EIF3A, EIF3B, EIF3C, EIF3D, EIF3E, EIF3F, EIF3I, EIF3L, EIF4A1, EIF4A3, EIF4B, EIF4E, EIF4G1, EIF4G2, EIF5, EIF5B, EIF6, ELAVL1, ELOB, ELOC, ELOVL1, EMD, ENO1, EPB41, EPN1, EPRS1, EPSTI1, ERCC3, ERH, ERLIN2, ETF1, EVI5L, EWSR1, EXOC1, EXOSC6, FAM120A, FARSA, FARSB, FAU, FBL, FBN1, FBN2, FBXO30, FCHO2, FGD5, FHL2, FHOD1, FILIP1L, FKBP11, FKBP15, FKBP1A, FKBP3, FLII, FLNA, FLNB, FLOT1, FLOT2, FMNL3, FMR1, FN1, FNDC3B, FSCN1, FTSJ3, FUS, FXR1, FXR2, G3BP1, G3BP2, GAK, GANAB, GAPDH, GAS2L1, GDF15, GIGYF2, GIMAP1, GIMAP8, GIPC1, GLG1, GLIPR2, GLUD1, GLYR1, GNAI2, GNB2, GNG12, GNL3, GOLIM4, GPX1, GRN, GRSF1, GRWD1, GSTP1, GTPBP1, GTPBP4, H1-0, H1-10, H1-2, H1-3, H1-4, H1-5, H2AC21, H4C1, HADHA, HADHB, HBA1, HCLS1, HDLBP, HELZ2, HERC5, HHIP, HIP1, HLA-A, HMBOX1, HMGA1, HMGA2, HMGB1, HMGN1, HNRNPA0, HNRNPA1, HNRNPA2B1, HNRNPA3, HNRNPAB, HNRNPC, HNRNPD, HNRNPDL, HNRNPF, HNRNPH1, HNRNPH2, HNRNPH3, HNRNPK, HNRNPL, HNRNPM, HNRNPU, HNRNPUL1, HNRNPUL2, HOMER3, HP1BP3, HSD17B12, HSD17B4, HSP90AA1, HSP90AB1, HSP90B1, HSPA1A, HSPA5, HSPA8, HSPA9, HSPB1, HSPD1, HSPG2, HTRA1, HYOU1, ICAM2, IDH2, IFI16, IFIT1, IFIT5, IGF2BP1, IGF2BP2, IGF2BP3, IGF2R, ILF2, ILF3, ILK, IMMT, INPP5K, IQGAP1, ISG15, ITGB1, ITPR1, ITPR2, ITPR3, ITPRID2, JCAD, JCHAIN, JUP, KANK1, KANK3, KARS1, KATNAL2, KCTD12, KGD4, KHDRBS1, KIF1C, KIF21B, KIF2A, KIF5B, KPNA1, KPNA4, KPNB1, KPRP, KRT6B, LACTB, LAMB1, LAMP1, LAMTOR1, LAP3, LARP1, LASP1, LDHA, LDHB, LEMD2, LEPR, LGALS1, LGALS9, LIG3, LIMA1, LIMCH1, LMAN1, LMNA, LMNB1, LMNB2, LMO7, LOXHD1, LRCH3, LRPPRC, LRRC47, LRRC59, LRRFIP1, LRRFIP2, LSG1, LSM12, LTV1, LUC7L, LUC7L2, LUZP1, LYAR, LYN, MACF1, MAP4, MAP4K4, MAP7D1, MARCKSL1, MATR3, MBNL1, MDK, METAP2, MIB1, MICAL2, MMP14, MMRN1, MMRN2, MOGS, MOV10, MPRIP, MROH6, MRPL14, MRPL23, MRTO4, MSN, MT-CO2, MTCH2, MTDH, MVP, MX1, MX2, MYBBP1A, MYH10, MYH11, MYH14, MYH9, MYL6, MYL6B, MYL9, MYO18A, MYO1B, MYO1C, MYO1D, MYO1E, MYO5A, MYO5C, MYO6, MYO9B, MYRIP, NAA10, NAA15, NAA50, NACA, NAP1L1, NAP1L4, NAPA, NARS1, NAT10, NCKAP1, NCOA5, NDUFA10, NEDD9, NEMF, NES, NEXN, NMT1, NOC2L, NOC3L, NONO, NOP16, NOP2, NOP56, NOP58, NPM1, NPM3, NSUN2, NT5E, NUCLEOLIN, NUFIP2, NUMA1, NUMB, OAS2, OAS3, OASL, OCRL, OGDH, OSTC, P3H1, P4HA2, P4HB, PA2G4, PABPC1, PABPC4, PALM2AKAP2, PARP1, PARP4, PARP9, PAWR, PBXIP1, PCBP1, PCBP2, PCM1, PCMT1, PCMTD1, PCNA, PDAP1, PDCD11, PDE4DIP, PDHB, PDIA3, PDIA5, PDIA6, PDLIM1, PDLIM4, PDLIM7, PECAM1, PFKL, PFKM, PFKP, PFN1, PGAM5, PGD, PGK1, PHB1, PHB2, PHF6, PHLDB2, PICALM, PIK3C2A, PKM, PLEC, PLIN3, PLOD1, PLOD3, PLRG1, PNPT1, PPFIBP1, PPIA, PPIB, PPM1G, PPP1CA, PPP1CB, PPP1CC, PPP1R12A, PPP1R12C, PPP1R18, PPP1R9B, PPP2R1A, PPP2R2A, PRAM1, PRCP, PRDX1, PRDX2, PRDX6, PRH1, PRKCA, PRKCH, PRKCSH, PRKDC, PRKRA, PRPF19, PRPF31, PRPF38B, PRRC2C, PRSS23, PRSS3, PSIP1, PSMC6, PSMD11, PSMD4, PTBP1, PTDSS1, PTK2, PTMA, PTPN12, PTPN14, PUM3, PWP1, PXDN, PXN, QKI, RAB10, RAB11FIP1, RAB13, RAB1A, RAB1B, RAB27A, RAB2A, RAB5C, RAB7A, RAC1, RAC2, RACK1, RAI14, RALA, RALB, RALGDS, RALY, RAN, RAP1B, RARS1, RASIP1, RBBP4, RBM14, RBM15, RBM28, RBM3, RBM34, RBM39, RBM4, RBMX, RCC2, RCN1, RCN2, RDX, RECQL, RELN, REPS1, RFTN1, RHOC, RNF213, RNH1, RPA1, RPA3, RPF2, RPL10, RPL10A, RPL11, RPL12, RPL13, RPL13A, RPL14, RPL15, RPL17, RPL18, RPL18A, RPL19, RPL21, RPL22, RPL22L1, RPL23, RPL23A, RPL24, RPL26, RPL26L1, RPL27, RPL27A, RPL28, RPL29, RPL3, RPL30, RPL31, RPL32, RPL34, RPL35, RPL35A, RPL36, RPL36A, RPL36AL, RPL37, RPL37A, RPL38, RPL4, RPL5, RPL6, RPL7, RPL7A, RPL8, RPL9, RPLP0, RPLP1, RPLP2, RPN1, RPN2, RPS10, RPS11, RPS12, RPS13, RPS14, RPS15, RPS15A, RPS16, RPS18, RPS19, RPS2, RPS20, RPS21, RPS23, RPS24, RPS25, RPS26, RPS27, RPS27A, RPS27L, RPS28, RPS29, RPS3, RPS3A, RPS4X, RPS4Y1, RPS5, RPS6, RPS7, RPS8, RPS9, RPSA, RRBP1, RRP12, RRP15, RRP1B, RRP8, RRS1, RSL1D1, RSU1, RTCB, RTN4, RTRAF, RUVBL1, RUVBL2, S100A10, S100A11, S100A16, S100A6, SAFB, SAMD9, SAMD9L, SAMHD1, SART1, SEC16A, SEC22B, SEC61A1, SEC61B, SERBP1, SERPINE1, SERPINH1, SET, SF3B2, SFI1, SFPQ, SFXN3, SH2D3C, SH3BGRL2, SH3BGRL3, SH3GL1, SHANK3, SHROOM2, SHROOM4, SIPA1, SLC25A1, SLC25A11, SLC25A3, SLC25A5, SLC25A6, SLFN5, SMARCA5, SMCHD1, SMNDC1, SMTN, SMU1, SNAP23, SNCA, SND1, SNRNP70, SNTB2, SNU13, SNX18, SNX9, SPATS2, SPATS2L, SPECC1L, SPIRE1, SPTAN1, SPTBN1, SPTBN2, SQOR, SQSTM1, SRGAP1, SRGAP2, SRP14, SRP54, SRP68, SRP72, SRP9, SRPK1, SRPRA, SRRM2, SRSF1, SRSF10, SRSF11, SRSF2, SRSF5, SRSF6, SRSF7, SRSF9, SSH1, SSR3, SSR4, SSRP1, STAT1, STAU1, STIP1, STOM, STRAP, SUN2, SUPT16H, SURF4, SVIL, SYNCRIP, SYNE2, SYNJ1, SYNPO, TAF15, TAGLN2, TAOK2, TARDBP, TATDN2, TBC1D4, TBCA, TBL2, TCIRG1, TCOF1, TCP1, TFAM, TFCP2, TFPI, TGM2, THRAP3, TJP1, TJP2, TKT, TLN1, TMCO1, TMED10, TMED9, TMOD1, TMOD2, TMOD3, TMPO, TMSB10, TMSB4X, TOLLIP, TOM1, TOM1L2, TOMM20, TOP1, TOP2B, TPM1, TPM2, TPM3, TPM4, TPP1, TRA2B, TRIM21, TRIM25, TRIM26, TRIM28, TRIM56, TRIOBP, TRIP4, TRIR, TRMT10C, TSLIG3A, TSLIG3B, TTN, TUBA1C, TUBAL3, TUBB, TUBB3, TUBB4B, TUBB6, TUBB8, TUFM, TWF1, TXNDC5, U2AF1, U2AF2, UACA, UBA52, UBAP2L, UBTF, UBXN1, UBXN4, UNC45A, UPF1, UQCRC2, USP10, USP7, UTRN, VAPA, VARS1, VAT1, VCP, VDAC1, VDAC2, VDAC3, VIM, VPS39, VRK3, VWF, WARS1, WDR1, XRCC1, XRCC5, XRCC6, XRN2, YBX1, YBX3, YES1, YTHDC2, YWHAB, YWHAE, YWHAG, YWHAQ, YWHAZ, ZC3H15, ZC3H7A, ZC3HAV1, ZNF148, ZNF185, ZNF622

Column: 10.1074_M116.064428_mcp.M116.064428-5.xlsx-PP_BFDR_FC_ALL-CTRL_Negative_Control
Caption: Supplemental Data
Genes (953): AAK1, AATF, ABCD3, ABCE1, ABCF1, ABCF2, ABLIM1, ABLIM3, ACAP2, ACOT7, ACOT9, ACP1, ACTB, ACTG1, ACTN1, ACTN4, ACTR10, ACTR2, ACTR3, ADAR, ADD1, ADD3, AFAP1L1, AFDN, AHNAK, ALB, ALDOA, ALYREF, ANO2, ANPEP, ANXA1, AP2A1, AP2A2, AP2M1, AP2S1, APOC3, APRT, ARCN1, ARF4, ARGLU1, ARHGEF11, ARHGEF17, ARHGEF2, ARID4B, ARMCX1, ARPC1A, ARPC1B, ARPC2, ARPC3, ARPC5, ARPC5L, ARRB1, ASCC2, ASCC3, ASF1A, ASPH, ATP2A2, ATP5F1A, ATP5F1B, ATP5F1C, ATP5MG, ATP5PB, ATP5PD, ATP5PF, ATP5PO, ATP6V0A1, ATP6V0D1, ATP6V1A, ATP6V1B2, ATP6V1E1, ATP6V1G1, ATXN2L, AURKAIP1, BANF1, BASP1, BAX, BCAR1, BCAR3, BCLAF1, BMP1, BMP2K, BMX, BRIX1, BSG, BST2, BTF3, BUB3, C1QBP, CACNA2D1, CALCRL, CALD1, CALR, CALU, CAMK2D, CAMK2G, CANX, CAPN1, CAPN2, CAPRIN1, CAPZA1, CAPZA2, CAPZB, CARD10, CAV1, CAVIN1, CAVIN2, CBX3, CCDC124, CCN1, CCN2, CCT2, CCT3, CCT4, CCT5, CCT6A, CCT7, CCT8, CD44, CD59, CD9, CDC42, CDC42BPB, CDC5L, CDH13, CDH5, CDK17, CDK5RAP2, CEBPZ, CENPV, CEP170, CEP290, CETN2, CFL1, CFL2, CGNL1, CHCHD3, CIRBP, CKAP4, CLASP1, CLASP2, CLIC1, CLINT1, CLTA, CLTB, CLTC, CMAS, CNBP, CNN3, CNOT12, CNP, COL18A1, COL5A1, COPA, COPB1, COPE, COPG1, CORO1B, CORO1C, CORO2B, COX4I1, COXFA4, CRIP2, CRTAP, CSDE1, CSNK1G1, CSRP1, CSRP2, CST4, CTNNA1, CTNNB1, CTNND1, CTSB, CTTN, CYB5R3, DAB2, DAPK1, DAPK3, DBN1, DBNL, DCD, DDOST, DDX1, DDX17, DDX18, DDX21, DDX24, DDX27, DDX3X, DDX3Y, DDX47, DDX5, DDX54, DECR1, DHX15, DHX29, DHX30, DHX36, DHX9, DIPK2A, DLST, DNAJA1, DNAJB4, DNAJB6, DNAJC10, DNAJC13, DOCK6, DOCK7, DPM1, DPYSL3, DSC1, DSG1, DSP, DST, DSTN, DTX3L, DYNC1H1, DYSF, EBNA1BP2, ECD, ECE1, ECI2, EDC4, EDF1, EEA1, EEF1B2, EEF1D, EEF1G, EEF2, EFHD2, EHD1, EHD2, EHD4, EIF2A, EIF2AK2, EIF2S1, EIF2S2, EIF3A, EIF3B, EIF3D, EIF3E, EIF3F, EIF3I, EIF3L, EIF4A3, EIF4B, EIF4E, EIF4G1, EIF4G2, EIF5, EIF5B, EIF6, ELAVL1, ELOB, ELOC, ELOVL1, EMD, ENO1, EPB41, EPN1, EPRS1, EPSTI1, ERCC3, ERH, ETF1, EVI5L, EWSR1, EXOC1, EXOSC6, FAM120A, FARSA, FARSB, FAU, FBL, FBN1, FBN2, FBXO30, FCHO2, FGD5, FHL2, FHOD1, FILIP1L, FKBP11, FKBP15, FKBP1A, FKBP3, FLG2, FLII, FLNA, FLNB, FLOT1, FLOT2, FMNL3, FMR1, FN1, FNDC3B, FSCN1, FTSJ3, FUS, FXR1, FXR2, G3BP1, G3BP2, GAK, GANAB, GAPDH, GAS2L1, GDF15, GIGYF2, GIMAP1, GIMAP8, GIPC1, GLG1, GLIPR2, GLYR1, GNAI2, GNG12, GNL3, GOLIM4, GPX1, GRN, GRSF1, GRWD1, GSN, GSTP1, GTPBP1, GTPBP4, H1-0, H1-10, H1-2, H1-3, H1-5, H2AC21, H4C1, HADHA, HADHB, HCLS1, HDLBP, HELZ2, HERC5, HHIP, HIP1, HLA-A, HMBOX1, HMGA1, HMGA2, HMGB1, HMGN1, HNRNPA0, HNRNPA1, HNRNPA2B1, HNRNPA3, HNRNPAB, HNRNPD, HNRNPDL, HNRNPF, HNRNPH1, HNRNPH2, HNRNPH3, HNRNPK, HNRNPL, HNRNPM, HNRNPU, HNRNPUL1, HOMER3, HP1BP3, HRNR, HSD17B12, HSD17B4, HSP90AA1, HSP90AB1, HSP90B1, HSPA5, HSPA6, HSPA8, HSPA9, HSPB1, HSPD1, HSPG2, HTRA1, HYOU1, ICAM2, IDH2, IFI16, IFIT1, IFIT5, IGF2BP1, IGF2BP2, IGF2BP3, IGF2R, ILF2, ILF3, ILK, IMMT, INPP5K, IQGAP1, ISG15, ITGB1, ITPR1, ITPR2, ITPR3, ITPRID2, JCAD, JCHAIN, JUP, KANK1, KANK3, KARS1, KATNAL2, KCTD12, KGD4, KHDRBS1, KIF21B, KIF2A, KIF5B, KPNA1, KPNB1, KPRP, KRT1, KRT10, KRT15, KRT16, KRT2, KRT5, KRT6A, KRT6B, KRT9, LACTB, LAMB1, LAMP1, LAMTOR1, LAP3, LARP1, LASP1, LDHA, LDHB, LEMD2, LEPR, LGALS1, LGALS9, LIG3, LIMA1, LIMCH1, LIMS1, LMAN1, LMNA, LMNB1, LMNB2, LMO7, LOXHD1, LRCH3, LRPPRC, LRRC47, LRRC59, LRRFIP1, LRRFIP2, LSG1, LSM12, LTV1, LUC7L, LUC7L2, LUZP1, LYAR, MACF1, MAP4, MAP4K4, MAP7D1, MARCKSL1, MATR3, MDK, METAP2, MIB1, MICAL2, MMP14, MMRN1, MMRN2, MOGS, MOV10, MPRIP, MROH6, MRPL14, MRPL23, MRTO4, MSN, MT-CO2, MTCH2, MTDH, MVP, MX1, MX2, MYBBP1A, MYH10, MYH11, MYH14, MYH9, MYL6, MYL6B, MYL9, MYO18A, MYO1B, MYO1C, MYO1D, MYO1E, MYO5A, MYO5C, MYO6, MYO9B, MYRIP, NAA10, NAA50, NACA, NAP1L1, NAP1L4, NARS1, NAT10, NCKAP1, NCOA5, NDUFA10, NEDD9, NEMF, NES, NEXN, NMT1, NOC2L, NOC3L, NONO, NOP16, NOP2, NOP56, NOP58, NPM1, NPM3, NSUN2, NT5E, NUCLEOLIN, NUFIP2, NUMA1, NUMB, OAS2, OAS3, OASL, OCRL, OGDH, OSTC, P3H1, P4HA2, P4HB, PA2G4, PABPC4, PALM2AKAP2, PARP1, PARP4, PARP9, PAWR, PBXIP1, PCBP1, PCM1, PCMT1, PCMTD1, PCNA, PDAP1, PDCD11, PDE4DIP, PDHB, PDIA3, PDIA5, PDIA6, PDLIM1, PDLIM4, PDLIM7, PECAM1, PFKL, PFKM, PFKP, PFN1, PGAM5, PGD, PGK1, PHB1, PHB2, PHF6, PHLDB2, PICALM, PIK3C2A, PKM, PLEC, PLIN3, PLOD1, PLOD3, PLRG1, PNPT1, PPFIBP1, PPIA, PPIB, PPM1G, PPP1CA, PPP1CB, PPP1CC, PPP1R12A, PPP1R12C, PPP1R18, PPP1R9B, PPP2R1A, PPP2R2A, PRAM1, PRCP, PRDX1, PRDX2, PRDX6, PRH1, PRKCA, PRKCH, PRKCSH, PRKDC, PRKRA, PRPF19, PRPF31, PRPF38B, PRRC2C, PRSS23, PRSS3, PSIP1, PSMC6, PSMD11, PSMD4, PTBP1, PTDSS1, PTK2, PTMA, PTPN12, PTPN14, PUM3, PWP1, PXDN, PXN, QKI, RAB10, RAB11FIP1, RAB13, RAB1A, RAB27A, RAB7A, RAC2, RACK1, RAI14, RALA, RALB, RALGDS, RALY, RAN, RAP1B, RARS1, RASIP1, RBBP4, RBM14, RBM15, RBM28, RBM3, RBM34, RBM39, RCC2, RCN1, RCN2, RDX, RECQL, RELN, REPS1, RFTN1, RNF213, RNH1, RPA1, RPA3, RPF2, RPL10, RPL10A, RPL11, RPL12, RPL13, RPL13A, RPL14, RPL15, RPL17, RPL18, RPL18A, RPL19, RPL21, RPL22, RPL22L1, RPL23, RPL23A, RPL24, RPL26L1, RPL27, RPL27A, RPL28, RPL29, RPL3, RPL30, RPL31, RPL32, RPL34, RPL35, RPL35A, RPL36, RPL36A, RPL36AL, RPL37, RPL37A, RPL38, RPL4, RPL5, RPL6, RPL7, RPL7A, RPL8, RPL9, RPLP1, RPLP2, RPN1, RPN2, RPS10, RPS11, RPS12, RPS13, RPS14, RPS15, RPS15A, RPS16, RPS18, RPS19, RPS2, RPS20, RPS21, RPS23, RPS24, RPS25, RPS27, RPS27L, RPS28, RPS29, RPS3, RPS3A, RPS4X, RPS4Y1, RPS5, RPS6, RPS7, RPS8, RPS9, RRBP1, RRP12, RRP15, RRP1B, RRP8, RRS1, RSL1D1, RSU1, RTCB, RTN4, RTRAF, RUVBL1, RUVBL2, S100A10, S100A11, S100A16, S100A6, SAFB, SAMD9, SAMD9L, SAMHD1, SART1, SEC16A, SEC22B, SEC61A1, SEC61B, SERBP1, SERPINE1, SERPINH1, SET, SF3B2, SFI1, SFPQ, SFXN3, SH2D3C, SH3BGRL2, SH3BGRL3, SH3GL1, SHANK3, SHROOM2, SHROOM4, SIPA1, SLC25A1, SLC25A11, SLC25A3, SLC25A5, SLFN5, SMARCA5, SMCHD1, SMNDC1, SMTN, SMU1, SNAP23, SND1, SNRNP70, SNTB2, SNU13, SNX18, SNX9, SPATS2, SPATS2L, SPECC1L, SPIRE1, SPTAN1, SPTBN1, SPTBN2, SQOR, SQSTM1, SRGAP1, SRP14, SRP54, SRP68, SRP72, SRP9, SRPRA, SRRM2, SRSF1, SRSF11, SRSF5, SRSF6, SRSF7, SRSF9, SSH1, SSR3, SSR4, SSRP1, STAT1, STAU1, STIP1, STOM, STRAP, SUN2, SUPT16H, SURF4, SVIL, SYNCRIP, SYNE2, SYNJ1, SYNPO, TAF15, TAGLN2, TAOK2, TARDBP, TATDN2, TBC1D4, TBCA, TBL2, TCIRG1, TCOF1, TCP1, TFAM, TFPI, TGM2, THBS1, THRAP3, TJP1, TJP2, TKT, TLN1, TMCO1, TMED10, TMED9, TMOD1, TMOD2, TMOD3, TMPO, TMSB10, TOLLIP, TOM1, TOM1L2, TOMM20, TOP1, TPM1, TPM2, TPM3, TPM4, TPP1, TRIM21, TRIM25, TRIM26, TRIM28, TRIM56, TRIOBP, TRIP4, TRIR, TRMT10C, TSLIG3A, TSLIG3B, TTN, TUBA1C, TUBAL3, TUBB, TUBB3, TUBB4B, TUBB6, TUBB8, TUFM, TWF1, TXNDC5, U2AF1, U2AF2, UACA, UBA52, UBAP2L, UBTF, UBXN1, UBXN4, UNC45A, UPF1, UQCRC2, USP10, USP7, UTRN, VAPA, VARS1, VAT1, VCP, VDAC1, VDAC2, VDAC3, VIM, VPS39, VRK3, VWF, WARS1, WDR1, XRCC1, XRCC5, XRCC6, XRN2, YBX1, YBX3, YES1, YTHDC2, YWHAB, YWHAE, YWHAG, YWHAQ, YWHAZ, ZC3H15, ZC3H7A, ZC3HAV1, ZNF148, ZNF185, ZNF622

Column: 10.1074_M116.064428_mcp.M116.064428-5.xlsx-Wildtype-0_no_interactor
Caption: Supplemental Data
Genes (148): ABCF2, ACOT9, ACTG1, ACTN1, AFDN, ALB, ALDOA, ANXA1, AP2A1, AP2S1, ARF4, ARMCX1, ARPC5L, ASCC3, ATP6V0D1, ATP6V1E1, BSG, CACNA2D1, CALR, CALU, CAPZB, CCDC124, CCN1, CCT7, CDC42BPB, CGNL1, CLIC1, CNP, COPG1, CRIP2, CSRP1, CSRP2, DECR1, DHX29, DHX36, DNAJA1, DNAJB4, DPM1, DSC1, EIF3D, EIF3F, EIF4G1, EIF4G2, ELOC, EPB41, EPRS1, EWSR1, FAM120A, FARSB, FGD5, FHOD1, FLII, FMNL3, FN1, FSCN1, FXR2, GAK, GAPDH, GIGYF2, GRSF1, HMGB1, HSP90AA1, HTRA1, HYOU1, IDH2, INPP5K, IQGAP1, KANK1, KATNAL2, LDHA, LMAN1, LRRC59, LRRFIP2, LUC7L, MARCKSL1, MICAL2, MOV10, MYH11, MYO1C, MYO6, NAP1L1, NEXN, NUCLEOLIN, NUMB, OCRL, P4HA2, P4HB, PALM2AKAP2, PBXIP1, PDE4DIP, PDIA6, PFN1, PGD, PGK1, PLOD3, PPM1G, PPP1CA, PRDX2, PRDX6, PRKRA, PRRC2C, PSMD11, PSMD4, PTMA, PTPN14, QKI, RBM39, RCN1, RDX, RPL10A, RPL13A, RPL18A, RPL27, RPL5, RPL7, RPLP2, RPS11, SET, SH3BGRL3, SHROOM2, SLC25A11, SLFN5, SND1, SPIRE1, SRGAP1, SRP54, SSR3, SSR4, STIP1, SYNJ1, TAOK2, TBCA, TFAM, TKT, TMOD1, TMOD3, TMSB10, TPM3, TPP1, TRIP4, TUBA1C, TUBB8, TXNDC5, UBAP2L, USP10, VPS39, YWHAE, ZC3H15

Column: 10.1074_M116.064428_mcp.M116.064428-5.xlsx-Mutant-Name
Caption: Supplemental Data
Genes (42): ADD3, ARHGEF11, CALD1, CAPN1, CEP290, CETN2, CGNL1, CSRP2, CTSB, CTTN, EDF1, ELOC, EPN1, ETF1, FARSB, FKBP3, FLNB, KCTD12, LEMD2, MACF1, MPRIP, MYO18A, PA2G4, PALM2AKAP2, PNPT1, PPP1R18, RAI14, RPS6, SAMD9L, SH3BGRL3, SIPA1, SND1, SNX18, SPTAN1, SPTBN1, SRP54, SYNE2, TJP1, TMOD3, TRIOBP, UACA, UPF1
